Paper: PMC9146387
Gene lists read by software from the paper's tables and supplementary files (Rummagene). Names were converted to human gene symbols, whatever the organism studied; row order is not kept.

Column: pharmaceutics-14-01012.nxml--Target_Gene
Caption: miRNAs, which is an attractive therapeutic strategy for bone metabolic diseases (as shown in **Table 1**)  BMSC-EV-miRNAs regulate bone metabolismBAMBISmad7FTODkk2/VASH1KDM5AFBXW7Mob1Dkk1WIF1STAT1OCSTAMP/CXCL12
Genes (7): FTO, BAMBI, WIF1, VASH1, STAT1, FBXW7, KDM5A
